Paper: PMC10025971 (part 5 of 16)
Source: Rummagene, which extracts columns of genes from supplementary tables. Genes are given as human symbols even where the study used another organism, and not in the table's order.

Column: mmc13.xlsx-PRAD-id
Caption: Table S12. Changes of mRNA in the high CPI group across TCGA 33 cancer types, related to Figure 5
Genes (532): ABHD1 ACADL ACER2 ADAM10 ADAM22 ADAM23 ADAMDEC1 ADAMTS2 ADARB2 ADCY1 ADD2 ADGRF1 ADGRF5 ADGRV1 ALB ALDH2 ALOX15 ALOX15B ANKRD34B ANKRD44 ANPEP APOOL AR ARFGEF3 ARHGAP11B ARX ASAH2B ASPM ASXL2 ATP11A ATP12A ATP7B ATP8A2 AVPR1A AZGP1 B3GALT5 B3GNT5 B3GNT6 BARD1 BICC1 BICD1 BMAL2 BRCA2 BRIP1 BROX BRSK2 BRWD3 BTBD8 C12orf60 C1QTNF9B CACNA1B CACNA1D CACNA2D1 CACNG1 CACNG4 CADPS CAMK1D CARNMT1 CARTPT CCDC144A CCDC169 CCK CCNT1 CCR4 CD84 CDC42EP5 CDH7 CDKL5 CELSR3 CENPI CEP15 CEP85L CEP97 CFAP65 CHRM3 CHRNA2 CKM CLOCK CLSPN CLSTN2 CNFN CNTN1 CNTN4 COL10A1 COL11A1 COL2A1 COL8A1 COMP COMTD1 CORT CPLANE1 CPLX3 CRACD CREBRF CRIP3 CRISP3 CSRNP3 CXADR CXXC4 CYP2J2 CYP4F2 CYSLTR2 DBH DCXR DDI2 DDR2 DENND1B DENND2C DIRAS2 DLX1 DOC2B DOCK10 DPEP1 DPP8 DPY19L3 DPYS DYNLRB2 DYTN EBF2 EDARADD EDIL3 EGFR EGR2 EHF EIF4EBP3 ELK3 EML6 EPPK1 ERCC6L2 ERG ERN1 ETV2 ETV3 EXOC6B EYA3 F2R F5 FABP5 FAM110C FAM168A FAM171B FAM3B FAP FAT1 FER FEV FHIP1A FLG FMN1 FNDC1 FNIP2 FOSB FOXB2 FOXD1 FRK FRMD3 FRRS1 FRRS1L FXYD3 FZD9 GAMT GAS2L3 GDA GDF7 GJC3 GLB1L3 GNG13 GNMT GOLIM4 GPATCH11 GPR141 GPR157 GPR176 GPR63 GPRIN3 GREB1L GREM1 GRIN3A GRM7 GRPR GSTO2 GTF2A1 GUCY1A2 GUCY2D H2AJ HABP2 HACD2 HDAC9 HELB HGF HIP1 HIPK3 HLA-DMB HMCN1 HRCT1 IGSF9B IKZF3 IL1RAPL1 IL31RA IL5RA IL6ST IL7R IMPG1 INHBA INSM1 IPMK ITGA11 ITGA4 ITGA8 ITGBL1 IZUMO4 KBTBD7 KCNA3 KCND3 KCNG3 KCNH6 KCNH8 KCNN3 KIAA1958 KIF14 KIF21B KIRREL1 KLF13 KLF6 KLF7 KLHL11 KLHL23 KLK15 KNL1 LAMA3 LATS1 LCOR LDHD LDLRAD4 LEPROT LIMS1 LMBRD2 LMTK2 LNPEP LPP LRMDA LRRC26 LRRC31 LRRC7 LRRN1 LY6G6D MAB21L1 MAB21L3 MACF1 MAN2A1 MAP3K13 MAP3K2 MAP3K9 MBNL3 MCF2L2 MCOLN3 MCTP1 MDN1 MEIS3 MESP1 MEX3A MFHAS1 MGAT5 MICAL2 MINDY2 MIPEP MLXIP MMP26 MMP28 MORN5 MPZL3 MRPL41 MSMB MT1E MT1F MT1G MT1M MT1X MT2A MYBPC1 MYO9A MYSM1 MYT1 N4BP2 NAA38 NALCN NAT1 NBEAL1 NBL1 NBPF10 NBPF15 NBPF9 NCOA2 NCR3LG1 NECTIN3 NEK5 NEU3 NFATC2 NFKBIZ NHLRC2 NHSL2 NIPAL1 NKAIN1 NKX2-1 NKX6-1 NOS1AP NPR3 NR4A2 NT5C NUDT8 OCLN OGDHL ONECUT2 OR51E1 OSMR P2RX7 P2RY1 P2RY10 P3H2 PAGE4 PALM2AKAP2 PARD3B PAX1 PAX5 PCDH17 PCDHB10 PCDHB11 PCDHB16 PCDHB3 PCDHB8 PCDHB9 PCDHGA1 PCDHGA10 PCDHGA11 PCDHGA12 PCDHGA2 PCDHGA3 PCDHGA4 PCDHGA5 PCDHGA6 PCDHGB1 PCDHGB2 PCDHGB3 PCDHGB4 PCDHGB5 PCDHGB6 PCDHGB7 PCDHGC4 PCDHGC5 PDE3A PDE8B PDPR PDZD2 PDZD8 PEBP4 PHGR1 PHYHD1 PHYHIPL PIK3CG PLIN5 PLPPR4 PLXNC1 POMK PPFIA2 PPM1L PPP1R16B PPP1R1A PRAME PREX2 PRKAR2A PRKG1 PROX1 PRR11 PTAFR PTPRC PTPRG PYGO1 RAB30 RAD54L2 RALGAPA2 RAMP1 RAPGEF6 RASA2 RASEF RBL1 RBP7 RC3H2 REL REST RGP1 RGPD5 RGS16 RIF1 RLN1 RLN2 RNF168 ROR1 RORB RPS4Y2 RPS6KA6 RUNX1T1 SAMHD1 SBNO1 SCGB1D2 SCGB3A1 SCN2A SCN8A SCN9A SELE SEMG2 SERINC5 SERPINE1 SERTAD4 SESN3 SFMBT2 SHH SHISA2 SHPRH SI SKIL SLC12A1 SLC16A7 SLC26A3 SLC38A11 SLC38A4 SLC41A2 SLC44A5 SLC60A1 SLC6A3 SLC7A4 SLC9A7 SLFN5 SLIT1 SLIT2 SLX4IP SMAD9 SMS SNAP91 SNX29 SOCS7 SOHLH2 SORL1 SPATA13 SPINK1 SRARP SSTR1 STON1-GTF2A1L STRN SULT1C4 SVEP1 SYCE1L SYNC SYNE3 SYT4 TAF1L TAFA1 TAOK1 TCAP TCP11L2 TDO2 TDRD1 TENM4 TFF3 TGFBRAP1 TGM3 TGM4 THBS1 THBS2 THSD7A TLR8 TMC1 TMED7-TICAM2 TMEM132D TMEM200A TMEM220 TMEM256 TMPRSS4 TNFSF12-TNFSF13 TNFSF15 TNIK TRIM44 TRIM56 TSPAN5 TTBK2 TTC36 TTC39B TTR TXLNG UBXN7 UCN UGCG UGT2B15 UHMK1 ULBP2 UNC5A UNC5C UPK3A UQCC3 USP12 VCAN VGLL3 VSTM2A WDFY4 WNK3 WT1 WWC2 XDH XYLT1 ZBTB26 ZBTB37 ZC3HAV1L ZDHHC20 ZFHX4 ZKSCAN1 ZKSCAN8 ZNF121 ZNF221 ZNF281 ZNF354C ZNF366 ZNF426 ZNF486 ZNF573 ZNF641 ZNF678 ZNF699 ZNF704 ZNF813 ZNF827 ZNF829 ZNHIT2 ZSCAN23

Column: mmc13.xlsx-READ-id
Caption: Table S12. Changes of mRNA in the high CPI group across TCGA 33 cancer types, related to Figure 5
Genes (168): ABCC2 ACVR1C ADAM33 ADAM8 AJM1 AKR1C4 ALDOB APIP ART3 ARX ASPG ATG9B ATP11A AXDND1 BAIAP3 BEX2 BIRC7 BMP4 CACNA1B CACNA1H CALB1 CALCA CASTOR2 CASZ1 CCDC110 CCN6 CDHR2 CDKN2A CELSR1 CEP15 CEP70 CHAD CHST4 CHST5 CLDN15 CLDN9 COL17A1 CP CREG2 CXCL11 CYP4F3 DACT2 DISP3 DKK4 DLX6 DNM1 DSG3 ECI2 ENPP3 EVX1 FABP1 FAXC FBXO2 FCGBP FER1L6 FGF19 FGFBP1 FOXC1 FUT5 GABRE GJC2 GPR153 GPR15LG GRB14 GRIN2C H1-5 HABP2 HOXA10 HOXA13 HOXA3 HOXA5 HOXA6 HOXA9 HOXB8 HP ITLN2 KCND3 KCNJ3 KIF25 KNDC1 LCN15 LDHB LIN7A LMTK1 LRRC19 LRRC24 LYPD3 MGAT3 MMP23B MMP7 MNMIP1 MNS1 MRAP2 MROH7 MSLN MUC17 MUC2 MUC5B MYBPHL MYEF2 MYOCD MYRF NAT2 NBPF6 NEURL1 NLRP6 NOTUM NOX1 NWD1 OGDHL OXGR1 PCDHGA3 PCDHGB2 PCSK1N PDX1 PIGR PKP1 PLA2G3 PLCH2 PLEKHN1 PLXNB3 PNPLA3 PPAN-P2RY11 PPP1R14C PRKCG PRODH PRRT2 PTGER1 PTPRN2 RAMP1 RAP1GAP REN RIMBP2 RPL22L1 S100A7 SDR16C5 SERPINA6 SERPINB5 SERPIND1 SFTA2 SH3GL2 SLC14A1 SLC15A1 SLC38A4 SLC9A2 SNURF SOX8 SP5 SPEG SPINK1 SSTR5 STX1A TAS1R3 TBC1D3G TLCD4 TNFRSF17 TNFRSF6B TNMD TPSB2 TPSD1 TRNP1 TTC22 UPK3BL1 VPS37D VSNL1 WNT10A XPNPEP2 ZNF492

Column: mmc13.xlsx-SARC-id
Caption: Table S12. Changes of mRNA in the high CPI group across TCGA 33 cancer types, related to Figure 5
Genes (1163): ABCA8 ABCC9 ACADL ACAN ACER2 ACP5 ACTA1 ACTA2 ACTC1 ACTG2 ACY3 ADAM19 ADAM22 ADAM23 ADAMTS1 ADAMTS15 ADAMTS19 ADAMTS8 ADAMTSL3 ADCY1 ADCY5 ADGRB1 ADGRB2 ADGRB3 ADGRE1 ADGRG4 ADGRL2 ADGRL3 ADRA1A AFP AGPAT2 AGT AIM2 AKAP10 AKAP5 AKAP6 AKR1C2 ALDH1B1 ALDH1L1 ALDH3A1 ALK ALPK3 ALPL AMIGO2 AMOT AMPH ANGPTL1 ANKS1B ANLN ANPEP AOC3 APOC1 APOC2 APOE APOLD1 AR ARC ARFGEF3 ARHGAP11B ARHGAP20 ARHGAP28 ARHGAP42 ARHGAP44 ARHGAP8 ARHGEF25 ARHGEF26 ARK2C ARSJ ASB16 ASB2 ASCL2 ASGR1 ASPA ASPN ASPNAT ASXL2 ATP5F1D ATP8B1 AVIL AVPR1A B3GALT1 B3GAT2 B4GALNT1 BAIAP2 BARD1 BCHE BCL11A BCL2A1 BEND5 BHLHE22 BICC1 BIRC7 BLK BMP7 BNC1 BRCA2 BRIP1 BRME1 BTBD8 BTC C15orf62 C19orf33 C1QL1 C1QL4 C1QTNF12 C1QTNF2 C1QTNF3 C1QTNF7 C3orf70 C5orf46 C7 C9orf50 CA9 CACNA1G CACNA2D1 CACNB2 CACNG4 CADM3 CALD1 CAND2 CAP2 CAPN6 CASP8AP2 CASQ2 CATSPERZ CAVIN2 CCBE1 CCDC110 CCDC144A CCDC163 CCDC186 CCDC190 CCDC39 CCDC81 CCDC85A CCDC85B CCL18 CCND1 CCNE2 CCNT1 CCP110 CD109 CD7 CDC42EP2 CDH15 CDH18 CDH6 CDH8 CDK15 CDKL5 CDKN2A CDKN2B CDKN2C CDO1 CDSN CELF3 CELSR2 CENPI CEP85L CEP97 CFAP126 CFAP20DC CFAP73 CFD CGB7 CGN CGNL1 CHD5 CHGB CHI3L2 CHL1 CHRDL1 CHRDL2 CHRM2 CHRM3 CHRNA7 CHST6 CHST8 CHSY3 CILP CKAP2L CKM CLCA2 CLDN7 CLGN CLIC3 CLIC4 CLIP4 CLOCK CLSPN CLSTN2 CLVS1 CMTM7 CNIH3 CNKSR2 CNN1 CNR1 CNTFR CNTN4 CNTN6 CNTNAP2 CNTNAP3 COBLL1 COCH COL14A1 COL19A1 COL21A1 COL23A1 COL24A1 COL26A1 COL3A1 COL4A1 COL4A2 COL4A5 COL4A6 COL6A6 COL7A1 COL8A1 COL8A2 COLEC11 CPNE7 CREBRF CRISPLD1 CRISPLD2 CRTAC1 CSGALNACT1 CSPG4 CSTA CTAG1B CUX2 CYB5R5 CYBA CYP11A1 CYP1B1 DAAM1 DAAM2 DAB1 DACT3 DCAF12L1 DCAF12L2 DCDC2 DCHS1 DCLK1 DCX DDI2 DDR2 DEF6 DENND2C DEPDC1 DES DGAT2 DGKG DIRAS3 DKK1 DLG2 DLL3 DLX1 DLX2 DLX3 DLX5 DLX6 DMD DMKN DMRTA1 DNAAF3 DNAH11 DNAH14 DNAJC12 DNLZ DOCK3 DOK6 DPP7 DPP8 DPY19L3 DPYSL3 DPYSL5 DRAXIN DSC3 DSCAM DST DTNA DUOX1 DUOX2 E2F7 E2F8 EBPL ECEL1 EDA EDA2R EDIL3 EDNRB EEIG2 EGFL6 EGLN3 ELAPOR2 ELAVL3 ELFN1 ELOVL2 ELOVL3 EMILIN3 ENAM ENDOG EOGT EPC1 EPHA3 EPHA5 EPHA6 EPHA7 EPHB1 EPPIN EPPK1 ERCC6L2 ESPN ETV3 ETV4 EXOC6B F12 FAM111B FAM114A1 FAM13C FAM167A FAM184A FAM20A FAM43B FAT1 FAT3 FAT4 FAXC FBXL22 FBXO2 FCGBP FGF10 FGF12 FGF13 FGF7 FGFR2 FHL1 FHL5 FIBCD1 FIGN FILIP1 FILIP1L FJX1 FLG FMN1 FMO5 FNDC1 FNDC4 FNIP2 FOSL1 FOXE1 FOXF1 FOXP2 FREM1 FRK FRMD3 FRRS1 FRS2 FRY FUT7 FUT9 FXYD5 FXYD7 FZD10 FZD6 GABBR2 GABRA3 GABRB2 GABRE GABRQ GABRR1 GADL1 GALNT13 GALNT15 GALNT17 GALNT5 GALNT9 GAREM1 GAS2L3 GASK1A GCNT4 GDF5 GHR GIPC3 GLIS3 GNA11 GNA14 GNAL GNAO1 GNG4 GNLY GOLIM4 GPBAR1 GPM6A GPR135 GPR137C GPR158 GPR17 GPR21 GPR39 GPR63 GPR75 GPR88 GPRASP1 GRB14 GRIA3 GRIK2 GRIN2A GRM1 GRM2 GRM4 GRM7 GSTA1 GTF2A1 GUCY1A1 H2AC25 HACD2 HAGHL HAMP HAND2 HAS3 HBA1 HEPH HEY2 HHATL HIF3A HIP1 HIPK3 HLF HMGA1 HMGA2 HMX3 HNF4G HOXA11 HOXA6 HOXC12 HOXC13 HOXD13 HPD HPGD HRNR HS6ST3 HSD17B6 HSPA2 HSPA4L HSPB3 HSPG2 HTR1B HTR2A HUNK HYDIN ID4 IER5L IFNE IGF1R IGF2BP2 IGFBP6 IGFBPL1 IGSF3 IGSF9B IHO1 IL20 IL33 IL6R IL6ST IL7R ILDR2 IMPG1 INHBA INKA2 IPMK IRAG1 IRF6 IRS1 IRX6 ISL2 ITGA1 ITGA11 ITGA7 ITGA8 ITGB3 ITIH3 ITPR1 JPH1 JPH2 KALRN KANK1 KANK2 KBTBD12 KBTBD7 KCNA4 KCNA5 KCNB1 KCNB2 KCND3 KCNE4 KCNG3 KCNH2 KCNJ3 KCNK3 KCNMB1 KCNQ4 KCNS3 KCNT2 KCTD15 KCTD16 KCTD19 KHDRBS3 KIAA0408 KIAA1958 KIF14 KIF5C KIRREL1 KIRREL3 KLF15 KLF17 KLF7 KLF8 KLHL11 KLHL13 KLHL23 KLHL38 KLHL4 KLHL9 KLK10 KNL1 KRABD2 KRT15 KRT34 LAMA3 LANCL3 LATS1 LCA5 LCOR LDB3 LDOC1 LEFTY2 LEPROT LHCGR LHX2 LIMCH1 LIMS1 LINGO2 LMO1 LMO3 LMOD1 LMTK2 LNPEP LONRF2 LPAR4 LPP LRATD1 LRCH2 LRRC2 LRRC3 LRRC36 LRRC66 LRRC7 LRRC73 LRRK2 LRRN1 LSAMP LTBP1 LUZP2 LY6E LYPD6 MACF1 MAGEA9B MAGI1 MAGI3 MAL MAMDC2 MAML2 MAN1A1 MAN2A1 MAOA MAOB MAP1LC3C MAP3K13 MAP3K7CL MAP3K9 MAPK4 MARCO MASP2 MAST4 MATN3 MB MCAM MCRIP2 MED12L MEIS2 MELTF METTL24 MFAP4 MFSD2B MGARP MGAT5 MINDY2 MLXIPL MMP16 MMP17 MOG MPDZ MPP2 MPP7 MSLN MTAP MTCL1 MTCL3 MTUS2 MUC12 MYBL1 MYBPC1 MYBPC2 MYEF2 MYEOV MYH10 MYH11 MYLK MYO3A MYO3B MYO5C MYO9A MYOC MYOCD MYOM1 MYORG MYOZ1 MYRIP MYSM1 N4BP2 NAP1L3 NAV2 NBEAL1 NBPF10 NBPF14 NBPF15 NCOA2 NCR3LG1 NDE1 NDP NECAB2 NECTIN3 NEFL NEFM NEGR1 NEU4 NEURL1 NEURL1B NEXMIF NEXN NFASC NFATC2 NFIC NFKBIZ NHSL1 NHSL2 NIBAN1 NICOL1 NID1 NID2 NIPAL4 NKD1 NKD2 NLGN1 NLGN3 NLRP11 NME5 NOG NOS1AP NOTCH3 NPAS4 NPNT NPTX1 NPW NR1H4 NR2C2 NR2F1 NRK NRN1 NRXN1 NRXN3 NSG1 NTF3 NTN1 NTN5 NTNG2 NTRK2 NTRK3 NTSR1 NWD1 NXPH2 NXPH3 OAF OPHN1 OSMR OTX1 P2RX1 P2RY1 P4HA3 PABPC5 PAGE2 PAGE2B PAGE5 PAK3 PALM2AKAP2 PAPPA2 PARD3B PARM1 PARVB PAWR PAX6 PAX9 PBX1 PCDH10 PCDH11X PCDH20 PCDH7 PCDH9 PCDHA10 PCDHAC2 PCDHB11 PCDHB15 PCDHGA1 PCDHGA11 PCDHGA12 PCDHGA2 PCDHGA4 PCDHGA6 PCDHGA9 PCDHGB3 PCDHGB4 PCDHGB5 PCDHGB6 PCDHGC4 PCDHGC5 PCOLCE PCP4 PCSK1 PCYT1B PDE10A PDE1A PDE1C PDE3A PDE4D PDE5A PDE8B PDK4 PDLIM3 PDLIM5 PDPR PDZRN3 PDZRN4 PEG10 PEG3 PERM1 PGA3 PGM5 PGPEP1L PGR PHEX PHKG1 PHLDB2 PHOSPHO1 PI15 PI3 PIEZO2 PKP1 PKP3 PLAAT5 PLCB1 PLD5 PLEKHH2 PLEKHN1 PLN PLSCR4 PLXNA4 PLXNB1 PNMA2 PNMA6A POLR2L POPDC1 POSTN POU3F2 PPAN-P2RY11 PPDPFL PPFIA2 PPM1E PPM1L PPP1R12B PPP1R14A PPP1R14B PPP1R3C PPP2R2B PPP4R4 PRAME PRCD PRELP PREX2 PRIMA1 PRKAA2 PRKAR2A PRKD1 PRKG1 PRPH PRR11 PRR5 PRR7 PRRG3 PRRT2 PRSS12 PRSS21 PRUNE2 PSD PTCHD1 PTGDS PTGER3 PTGES PTGFR PTGFRN PTN PTPN3 PTPRD PTPRF PTPRT PWWP2B PYCARD RAB15 RAB23 RAB3IP RAB9B RAD54L2 RALGAPA2 RANBP3L RAPGEF5 RAPGEF6 RASA2 RASD2 RASEF RASL12 RASSF3 RBL1 RBM24 RBPMS RCAN2 REEP1 REEP6 RERG REST RFLNA RGMA RGP1 RGPD5 RGS5 RGS7BP RHBDL3 RIF1 RILP RIMBP2 RIMKLA RIMS1 RIMS2 RIMS3 RIN1 RIPOR2 RIPPLY3 RNASET2 RNF112 RNF150 RNF152 RNF168 RNF217 ROBO2 ROCK2 ROPN1B ROR1 RPE65 RPL12 RPL13A RPL22L1 RPL27A RPL28 RPLP0 RPLP2 RPS2 RPS6KA5 RPS6KA6 RTL3 RTN4RL1 RUNX1T1 RXFP1 RYR2 RYR3 S100A3 S100A4 S100A8 S100A9 S1PR3 SACK1D SALL2 SAMD11 SAMD12 SARDH SAT2 SBK1 SBNO1 SBSN SBSPON SCARA3 SCN3A SCN7A SCN8A SCRG1 SDK1 SDSL SEMA3D SEMA5A SEMA6D SEMA7A SERINC5 SERPINA3 SERPINA6 SERPINB7 SERTAD4 SETBP1 SGCA SGIP1 SGSM1 SH3BGRL3 SH3GL2 SHISA2 SHISAL1 SHISAL2A SHOX2 SHPRH SHROOM3 SIX1 SIX2 SLC16A7 SLC22A3 SLC24A3 SLC25A40 SLC26A7 SLC27A6 SLC29A4 SLC30A4 SLC33A2 SLC35F1 SLC38A1 SLC38A11 SLC38A5 SLC47A1 SLC49A3 SLC4A7 SLC4A8 SLC52A1 SLC6A15 SLC6A17 SLC7A2 SLC7A3 SLC8A1 SLFN13 SLITRK1 SLITRK3 SLITRK4 SLITRK5 SLMAP SLX4IP SMAD9 SNAP25 SNX29 SORBS1 SORCS1 SORCS3 SORT1 SOSTDC1 SOWAHA SOX30 SP4 SPARCL1 SPATA13 SPECC1 SPEG SPESP1 SPIN4 SPOCD1 SPOCK3 SPSB4 SSTR1 SSX2 ST6GAL2 ST6GALNAC5 STAC2 STAC3 STAG1 STEAP1 STK32A STON1 STON1-GTF2A1L STOX1 STOX2 STRA6 STRADB STRN STXBP5L SULF1 SULT1C2 SULT1C4 SUPT20HL2 SVIL SYBU SYDE2 SYNE1 SYNE2 SYNM SYNPO2 SYT11 TAF1L TAGLN TANC1 TAOK1 TBX1 TBX18 TBX5 TCAF1 TCAP TCEAL2 TCERG1L TCF19 TCIM TDO2 TENM1 TES TFAP2C TFPI2 TGFBRAP1 THBS1 THBS4 THSD4 THSD7A THSD7B TIMM13 TLCD4 TLL1 TMEFF2 TMEM108 TMEM130 TMEM132C TMEM158 TMEM171 TMEM179 TMEM200A TMEM255A TMEM35A TMEM47 TMEM74 TMSB10 TMSB15A TMTC2 TNC TNFRSF18 TNFSF12-TNFSF13 TNFSF9 TNIK TNNC1 TNNI1 TNNI2 TNNI3 TNNI3K TNNT1 TNS1 TOGARAM2 TOX2 TP73 TPD52L1 TRHDE TRIL TRIM58 TRIM9 TRIO TRMT9B TRNP1 TRO TRPC3 TRPC4 TSPAN10 TSPAN18 TSPAN2 TSPAN4 TSPOAP1 TTBK2 TTC39B TTLL7 TWIST2 TXLNG TXNDC16 UBE2QL1 UGCG UHMK1 UNC5C USP12 USP49 USP51 VAMP8 VASH2 VAX2 VCAN VGF VGLL3 VIPR2 VLDLR VSTM2L VWA3B VWC2 WDR17 WDR31 WDR49 WDR86 WFDC2 WFIKKN2 WNK3 WNT10A WNT11 WNT5B WNT6 WNT7B WWC1 WWTR1 XAGE1B XAGE2 XG XK XKR5 ZBED3 ZBTB16 ZBTB26 ZDHHC15 ZDHHC20 ZIC1 ZIC4 ZKSCAN8 ZNF281 ZNF334 ZNF347 ZNF354C ZNF366 ZNF367 ZNF462 ZNF467 ZNF471 ZNF518B ZNF536 ZNF641 ZNF660 ZNF699 ZNF704 ZNF711 ZNF713 ZNF774 ZNF827 ZNF860 ZNHIT2 ZSCAN23

Column: mmc13.xlsx-SKCM-id
Caption: Table S12. Changes of mRNA in the high CPI group across TCGA 33 cancer types, related to Figure 5
Genes (68): ABHD12B ADAM22 ALDH1L1 ANXA3 BAALC CCNO CDH2 CDKN2A CDKN2B CKMT2 CMBL DDIT4L DMKN DPP10 ETNPPL FOXP2 FREM2 GAPDHS GDF15 GNG11 GRIK2 H2AC8 HHATL HPGD INSC ISL1 KLHDC9 KRT4 L1CAM LGI3 LONRF2 LOXL4 MAGEA1 MAOB MAPK4 MPV17L MT1A MT1G MT1M MT3 MTAP NELL1 NTNG1 PAK6 PCSK2 PDK4 PHKA1 PITX2 POU3F2 PPARGC1A PPP1R3C PRSS12 PRSS21 PYGL RHOD RTN4RL1 RXRG SBK1 SERPINA3 SOX2 TF TFAP2C TFCP2L1 TMEM255A TRIM48 TYR WDR17 ZNF711

Column: mmc13.xlsx-STAD-id
Caption: Table S12. Changes of mRNA in the high CPI group across TCGA 33 cancer types, related to Figure 5
Genes (332): A4GNT ABCA13 ABCA8 ABCB4 ABCC2 ABCG2 ABCG8 ACSS3 ADGRL3 ADGRV1 AGT AIFM3 ALB ALDH3B2 ALOX15 APOA1 APOB APOD ATP13A4 ATP7B BAAT BCL2L10 BRSK2 C1QTNF12 C4BPA CA4 CABP4 CACNA1A CACNA1D CACNA1E CACNA1I CACNG4 CAMKV CAPN13 CARD11 CCDC198 CDA CDHR2 CDHR5 CDKN2A CDKN2B CEACAM6 CELF3 CEP126 CES1 CFAP20DC CFAP251 CFAP91 CHAD CHGA CHGB CHRNB2 CIDEC CIMAP3 CLCN1 CLDN11 CLDN6 CLDN9 CLIC6 CNNM1 COL2A1 COL9A3 COMP CPA6 CPLX2 CR2 CRABP1 CREB3L3 CREG2 CSMD1 CST6 CXCL14 CXCL6 CYP17A1 CYP2W1 CYP4F11 CYP4F3 DCHS2 DDX3Y DEPDC7 DNAH2 DNAH3 DNAJC6 DNALI1 DNM1 DOC2A DPP4 DST DUOX2 DUOXA1 DYNC2H1 EEF1A2 EFHC2 ELAPOR2 ELFN2 EMX1 ENPP5 EPHX3 EREG ERICH5 ESPN ESPNL ETNK2 ETV4 EYA2 F10 F2 F5 F7 FAM184A FAM3B FBXO2 FER1L6 FIBCD1 FMO5 FRAS1 FREM1 FTCD GABRE GABRR1 GALNT16 GDPD2 GFRA3 GGT1 GGT7 GGTLC2 GHRL GNG4 GPR143 GRAMD2A GREB1L GUCY2C HAGHL HAL HAP1 HCAR1 HDAC9 HEPACAM2 HEPHL1 HGD HHIP HIF3A HMCN1 HMGA2 HORMAD1 HOXA1 HPN IGF2BP3 IGSF10 IL33R ITLN1 KBTBD12 KCNJ16 KCNS1 KCNT1 KDM5D KIF1A KNG1 KRT23 KRT80 L1CAM LCT LGSN LHFPL3 LONRF2 LRP2 LRRC19 LRRC43 LRRN1 LY6K MAB21L3 MAP10 MAP2 MCOLN3 MED12L METRN MLF1 MMP7 MORN3 MUC20 MYO18B MYO3B MYO7B MYOM1 NALF2 NCCRP1 NCMAP NDNF NEB NEURL1 NHLRC1 NINL NMNAT2 NOTUM NOXO1 NPC1L1 NR1I2 NRCAM NSUN7 NUP210 NWD2 OGDHL ONECUT2 PADI3 PALM3 PANX2 PAQR5 PCLO PCSK1N PDZD7 PDZK1 PEG10 PGA3 PGC PHACTR3 PKLR PLAG1 PLEKHB1 PLEKHH2 PNMT PNPLA1 PPM1E PPP1R14C PPP1R1C PRAME PRAP1 PRKAA2 PRKG2 PROC PROM1 PRSS1 PTGER1 QPRT RAB3B RAP1GAP RASGRF1 RBP2 RBP4 RDH12 RGL3 RGN RIPPLY3 RNF182 RPL22L1 RSPO4 RUNDC3A SACK1A SALL4 SCAMP5 SCN2A SCN5A SCN8A SCRN1 SCUBE3 SEC14L4 SEMA3D SERPINF2 SGSM1 SH2D5 SHROOM2 SIGLEC6 SLC15A2 SLC1A7 SLC23A1 SLC30A10 SLC34A2 SLC38A11 SLC38A3 SLC3A1 SLC5A5 SLC5A9 SLC6A20 SLC6A4 SLC7A2 SLC7A4 SLC7A9 SLC9A3 SLIT1 SMIM24 SMOC1 SOAT2 SPAG17 SPIN3 SRCIN1 SSUH2 STK31 STON2 STOX2 SULT1C4 SYCP2 SYT1 SYT7 TENM1 TEX15 TF TFCP2L1 THRB THSD7B TM4SF20 TMEM63C TMPRSS13 TNFRSF11B TNNC2 TPH1 TREML2 TRIM54 TRPM6 TRPV3 TTC39A TTLL7 UNC13A UPK1B UPK3A USP2 USP9Y VANGL2 VSNL1 VSTM2L VTN VWA2 VWA7 VWDE WFDC2 WNK4 XPNPEP2 ZBTB10 ZNF114 ZNF117 ZNF683 ZNF750 ZNF772 ZYG11A
